Paper: PMC9886283 (part 39 of 238)
Gene lists read by software from the paper's tables and supplementary files (Rummagene). Names were converted to human gene symbols, whatever the organism studied; row order is not kept.

Column: Table1.XLSX-target_module_up_symbol-Unnamed_214
Caption: Click here for additional data file
Genes (2452): AACS AAK1 AAMDC AARSD1 ABCB9 ABCC5 ABCC6 ABCD4 ABCE1 ABHD4 ABHD6 ABHD8 ABI1 ACAA1 ACACA ACADSB ACBD3 ACBD4 ACHE ACKR3 ACKR4 ACLY ACSBG1 ACTL6B ACTN1 ACTR5 ACTR6 ACVRL1 ACYP2 ADAM10 ADAM30 ADAM8 ADAMTS2 ADAMTS3 ADAMTS6 ADAR ADAT1 ADCY2 ADCY6 ADD2 ADD3 ADGRA2 ADGRB2 ADGRL4 ADH1A ADI1 ADK ADNP ADO ADPRH ADRB1 ADSL ADSS2 AEBP1 AEN AFAP1 AFG3L2 AFTPH AGBL5 AGFG1 AGL AGR2 AHCTF1 AIF1 AIMP1 AIMP2 AJAP1 AK5 AKAP1 AKAP12 AKAP5 AKAP8 AKAP8L AKR1B1 AKR7A2 AKT1 ALDH18A1 ALDH3B1 ALDH3B2 ALDH5A1 ALDH9A1 ALDOA ALG3 ALG6 ALKBH4 AMD1 AMDHD2 AMPD2 ANAPC1 ANAPC10 ANAPC15 ANAPC5 ANG ANGPTL2 ANK2 ANK3 ANKMY1 ANKRA2 ANKRD10 ANKRD11 ANKRD12 ANKRD2 ANKRD27 ANKRD49 ANO2 ANP32B ANP32E ANXA6 AOC2 AOPEP AP1S2 AP2M1 AP3B2 AP5Z1 APBA2 APBB2 APBB3 APH1B APLP1 APOBR APOE APOO AQR AREL1 ARF6 ARFGAP3 ARFIP2 ARGLU1 ARHGAP19 ARHGAP44 ARHGAP5 ARHGEF17 ARHGEF7 ARID5A ARIH2 ARK2N ARL14 ARL2 ARL2BP ARL4C ARL6IP1 ARL6IP4 ARMCX1 ARPC4 ARPC5 ARSB ARSD ARSF ARVCF ASB7 ASB9 ASCC2 ASF1A ASF1B ASH1L ASIC2 ASL ASNSD1 ASRGL1 ASXL2 ATAD2B ATF1 ATF6 ATF7IP2 ATG101 ATG14 ATG4B ATN1 ATOSB ATP13A1 ATP1A3 ATP2C1 ATP5F1A ATP5F1D ATP5IF1 ATP5MC1 ATP5MC2 ATP5MF ATP6V0D1 ATP6V1C1 ATP6V1H ATP7A ATP8B2 ATR ATRAID ATXN10 AURKA AVEN AVPR1A B3GALT4 B4GALNT1 B4GAT1 BAALC BBOX1 BBS9 BCAP29 BCAS3 BCL3 BCL7B BCLAF1 BDH2 BEAN1 BEGAIN BET1L BEX4 BGN BHLHE40 BIN1 BIRC2 BIRC5 BLMH BLTP2 BLVRA BMAL1 BMI1 BMP1 BMPR2 BMS1 BMX BNC1 BNIP2 BNIP3 BOP1 BPNT2 BRAF BRAP BRD1 BRD4 BRF1 BRF2 BRSK2 BSN BST2 BTBD1 BTBD3 BTBD8 BTG2 BTG3 BTK BUB3 BUD23 BUD31 BZW1 C17orf75 C1D C1GALT1 C1R C1RL C1orf159 C1orf35 C1orf54 C21orf91 C2CD2L C2CD3 C2CD5 C2orf42 C3AR1 C3orf18 C5 C5AR1 C8orf33 CA4 CABP1 CACNA1C CACNA1D CACNA1G CACNB1 CACNB2 CACNB4 CACNG2 CACNG3 CADM1 CALCOCO1 CALCRL CALD1 CALM3 CALR CALU CALY CAMK1G CAMK2B CAMP CAND1 CAPN1 CAPN11 CAPNS1 CAPRIN1 CARD14 CARD9 CARS1 CARTPT CASP1 CASP10 CASP2 CASP3 CASP6 CASP7 CASS4 CAVIN1 CBFB CBL CBLB CBLC CBX1 CBX3 CBX5 CBX7 CCDC121 CCDC15 CCDC177 CCDC186 CCDC22 CCDC59 CCDC68 CCDC92 CCL18 CCL19 CCL2 CCL4 CCNA2 CCNB2 CCND1 CCNF CCNG2 CCNL1 CCNT2 CCP110 CCR2 CCT4 CCT6A CCT7 CD151 CD164 CD1D CD1E CD28 CD2AP CD2BP2 CD3G CD40 CD52 CD53 CD55 CD59 CD74 CD86 CD99 CDC123 CDC14B CDC25A CDC34 CDC42BPA CDCA3 CDCA4 CDCA8 CDH13 CDH15 CDH22 CDH3 CDH8 CDIP1 CDIPT CDK1 CDK14 CDK17 CDK2AP1 CDK5R1 CDK5R2 CDK5RAP1 CDK5RAP2 CDK5RAP3 CDK7 CDKL3 CDKN1A CDKN1C CDKN2D CDKN3 CEBPD CEBPZ CELF3 CELSR1 CELSR2 CEMIP2 CENPE CENPF CENPO CENPU CEP104 CEP55 CEP68 CERK CES1 CETN2 CFAP45 CFAP69 CGRRF1 CHD5 CHEK2 CHERP CHFR CHI3L1 CHKB CHM CHMP6 CHMP7 CHN1 CHPF2 CHPT1 CHRNB1 CHSY1 CIAO3 CIB1 CIRBP CKAP2 CKS2 CLASP1 CLCA4 CLCC1 CLCF1 CLCN2 CLDN11 CLDN5 CLEC16A CLEC2B CLEC2D CLIC1 CLINT1 CLK3 CLN3 CLN5 CLN6 CLUH CMC2 CMPK1 CMTM6 CNN2 CNNM1 CNNM2 CNOT3 CNOT4 CNOT6 CNOT7 CNOT9 CNP CNPY2 CNTN2 COA1 COL14A1 COL21A1 COL4A4 COL5A3 COL6A1 COL6A3 COL8A2 COLGALT1 COMMD3 COMMD4 COMT COPG1 COPS6 COQ2 COQ6 COQ8A CORT COX11 COX15 COX17 COX6B1 COX6C COX7B CPD CPM CPT1A CPVL CRADD CREB3 CREB3L2 CRELD1 CRELD2 CRIP1 CRK CRLF1 CROCC CRTAP CRY1 CRYZ CRYZL1 CSDC2 CSF1 CSF1R CSF2RA CSK CSNK1E CSNK1G1 CSNK1G3 CSNK2A2 CSPP1 CSRNP3 CSTA CTBS CTNNAL1 CTNNBIP1 CTPS1 CTR9 CTSS CTTN CUEDC1 CUL4A CUL7 CUL9 CUX1 CUX2 CXCL12 CXCL2 CYB561 CYB561D2 CYB5R1 CYBRD1 CYP1B1 CYP27A1 CYP27B1 CYP2D6 CYP39A1 CYP46A1 CYP4F11 CYP4F12 CYRIA CYRIB CYTH1 DAAM1 DAD1 DAG1 DAGLA DAP3 DARS2 DAXX DBF4 DCAF4 DCHS1 DCK DCLK2 DCTN1 DCUN1D2 DCXR DDIT4 DDR1 DDX10 DDX18 DDX21 DDX31 DDX43 DDX56 DELE1 DENND2A DENND2D DENND5A DEPDC5 DERL1 DESI2 DFFA DFFB DGKG DGKQ DHDDS DHFR DHPS DHRS1 DHRS3 DHRS7B DHX15 DHX38 DHX40 DHX58 DHX8 DIAPH2 DIMT1 DIO3 DIPK2B DLG1 DLGAP1 DLGAP5 DMAC2L DMTF1 DNAAF2 DNAI4 DNAJA1 DNAJB2 DNAJB5 DNAJC1 DNAJC17 DNAJC28 DNAJC3 DNAJC8 DNAJC9 DNM1 DNMT3A DOCK2 DPH2 DPP4 DPY19L1 DPY19L4 DPYSL3 DRAM1 DRAP1 DRG1 DSCAM DSCC1 DSG1 DSG2 DTL DTNB DUS1L DUSP22 DUSP3 DUSP4 DUSP8 DVL1 DYM DYNC1LI2 E2F1 E2F2 E2F8 EAPP ECE1 ECH1 ECHS1 ECI2 EDEM1 EED EEF1AKMT3 EFCAB14 EFCC1 EFR3B EGF EGR4 EHBP1 EHF EIF1B EIF2AK3 EIF2B1 EIF2B4 EIF2S2 EIF3A EIF3I EIF4B EIF4EBP1 EIF4EBP2 EIF5A ELAC2 ELAVL3 ELAVL4 ELF4 ELN ELOC ELOVL2 ELOVL4 ELOVL6 EMC1 EMC2 EMC6 EMC8 EMC9 EMILIN1 EML3 EMP3 ENDOG ENOSF1 ENTPD7 ENTREP1 EPAS1 EPB41L5 EPHA1 EPM2A EPS8 ERAL1 ERAP2 ERBB2 ERBB3 ERBB4 ERF ERG28 ERI2 ERICH1 ERMP1 ERN1 ERO1A ERP29 ESF1 ESRRA ESYT1 ETFDH ETHE1 ETV6 EVL EXD2 EXOSC5 EXOSC9 EXTL1 EZH1 EZH2 EZR FADS2 FAIM FAM107A FAM110B FAM162A FAM216A FANCA FAP FARP1 FASTKD4 FASTKD5 FBXL18 FBXL7 FBXO11 FBXO5 FBXW11 FDPS FERMT2 FES FEZ1 FEZ2 FEZF2 FGD1 FGF14 FGF5 FGL2 FHIP2B FHL3 FICD FIRRM FIS1 FKBP14 FKBP3 FKBP8 FKBPL FLII FLOT1 FLOT2 FLT1 FLT4 FMNL1 FOSL1 FOSL2 FOXD2 FOXJ2 FOXL2 FOXN1 FOXO3 FOXO4 FPGT FPR3 FRAT1 FRMPD4 FRY FSD1 FUT6 FYN FZD1 FZD2 FZD3 FZD4 FZD5 FZD7 FZR1 G3BP2 G6PC3 GAA GAB1 GAB2 GABARAPL2 GABBR2 GABPB1 GABRG2 GABRG3 GADD45A GAK GAL3ST4 GALNT12 GAN GAR1 GATA2 GATA6 GATM GBP1 GCC2 GCDH GCH1 GDAP1 GDAP2 GDF10 GDPD3 GEMIN2 GEMIN4 GFPT1 GFUS GID4 GIPC1 GJA4 GJA5 GJC2 GLDC GLI1 GLI2 GLI3 GLRX3 GLRX5 GM2A GMDS GMPPA GMPS GNA14 GNA15 GNAI1 GNB2 GNG10 GNG13 GNL3L GNPAT GNPDA1 GOLGA7 GOLGB1 GOT1 GPALPP1 GPATCH2L GPC1 GPC3 GPER1 GPLD1 GPM6A GPR137 GPR137B GPR157 GPR176 GPR183 GPR63 GPR87 GPX4 GRAMD1C GRB10 GRIA2 GRIK1 GRIK4 GRIN1 GRK4 GRM1 GRM3 GRN GRTP1 GSPT1 GSS GSTM3 GSTM5 GTF2H1 GTF2H5 H1-2 H2AC13 H2AX H2AZ1 H2AZ2 H2BC21 H6PD HACD2 HADHB HAPLN1 HARS1 HAUS4 HAX1 HBB HBP1 HDAC2 HDAC5 HDAC6 HDGFL3 HEATR3 HECA HECTD3 HEG1 HERC6 HERPUD1 HES1 HEXB HEY2 HGS HIBCH HIC1 HIC2 HIP1R HJURP HLA-DRB1 HLF HMGA2 HMGCL HMGCS1 HMGN2 HMGXB4 HMMR HNRNPH1 HNRNPU HOXA11 HOXA3 HOXA5 HOXA7 HOXC10 HOXC5 HOXC6 HOXC8 HOXD10 HP HPCA HPN HRC HRH1 HROB HS1BP3 HS6ST1 HSBP1 HSD17B12 HSD17B2 HSD17B4 HSD17B7 HSF4 HSP90AB1 HSPA12A HSPA13 HSPA4 HSPD1 HTR1E HTR2A HTR2B HYOU1 IARS1 IBTK ICAM1 ICAM3 ICAM5 ICMT ICOSLG ID2 IDUA IER3 IFI35 IFIT1 IFIT5 IFNGR1 IFRD1 IFRD2 IFT27 IFT52 IFT57 IGBP1 IGF1 IGF2BP2 IGF2R IGFBP3 IGFBP5 IGFBP6 IKBKE IKZF1 IKZF5 IL12RB2 IL13RA1 IL17RA IL1R1 IL1RAPL1 IL2RA IL33R IL36R IL6ST ILF3 ILKAP IMPDH2 ING3 ING4 INPP4A INPP5K INSM1 INTS3 IP6K2 IPO5 IQCB1 IQCK IQSEC2 IQSEC3 IRAK3 IRF1 IRF7 IRX5 ISCU ITCH ITFG1 ITGA1 ITGA2 ITGA8 ITGAV ITGB1BP1 ITGB2 ITGB3BP ITIH3 ITM2B ITPA ITPKB ITPR2 ITPRID2 ITSN2 JADE2 JAM3 JHY JUN JUP KALRN KAT5 KAT6A KAT8 KATNIP KBTBD2 KBTBD4 KCMF1 KCNA1 KCNA5 KCNC1 KCNC4 KCND1 KCNE4 KCNH2 KCNJ2 KCNJ9 KCNK1 KCNK15 KCNK5 KCNN3 KCNQ1 KCTD15 KCTD20 KCTD5 KDELR2 KDELR3 KDM4C KDM4D KDM5A KDM5B KDM6B KIAA0040 KIDINS220 KIF13B KIF15 KIF17 KIF18B KIF1A KIF20A KIF23 KIF2C KIF5C KIRREL1 KIT KITLG KL KLC1 KLF13 KLF3 KLF7 KLF9 KLHDC2 KLHDC3 KLHDC8A KLHL21 KLHL23 KLHL24 KLHL7 KLHL9 KLRF1 KLRG1 KMT5A KRI1 KRT10 KRT19 KRT32 KRT6B KYAT3 KYNU LAG3 LAGE3 LAIR1 LAMA3 LAMB2 LAMB4 LAMC1 LAMTOR3 LANCL1 LANCL2 LAPTM4A LARP4 LARP6 LBR LCK LCMT2 LCN2 LCOR LDAF1 LDAH LDOC1 LETMD1 LGALS4 LGALS8 LGI1 LIF LIG1 LIG4 LIMD1 LIMS1 LIMS2 LIN7B LINS1 LIPE LLGL1 LMCD1 LMNB2 LMO2 LMOD1 LNPEP LONRF3 LOX LPAR3 LPL LPXN LRCH4 LRFN3 LRP10 LRP12 LRPPRC LRRC15 LRRC32 LRRC40 LRRC41 LRRC47 LRRC8E LRRN2 LSG1 LSM5 LSM7 LSM8 LSR LTBP4 LY6H LYL1 LYN LYZ LZTFL1 MACF1 MACROH2A1 MAD2L1BP MADD MAFG MAGI2 MAK16 MALL MALT1 MAML1 MAN1A2 MAN2B1 MAN2B2 MANEA MAP2 MAP2K2 MAP2K3 MAP2K5 MAP3K11 MAP3K13 MAP3K2 MAP3K4 MAP3K7 MAP3K7CL MAP3K9 MAP7D3 MAPK1IP1L MAPK7 MAPK8IP1 MAPK8IP2 MAPK8IP3 MAPKBP1 MAPRE2 MARCKSL1 MARF1 MARK1 MAST2 MATN1 MAU2 MAVS MB MBTD1 MBTPS1 MCC MCL1 MCM3AP MCPH1 MCTS1 ME1 ME2 MECP2 MECR MED12 MED15 MED23 MED9 MEF2C MEIS1 MELK METTL1 METTL5 MFGE8 MGAT2 MGAT3 MGST2 MIA3 MICALL1 MICALL2 MID2 MINDY1 MINDY2 MINK1 MKKS MKLN1 MKRN2 MLANA MLLT11 MLX MMADHC MMP1 MMP15 MMP17 MMP2 MMP27 MMP28 MNT MOB3B MOBP MOCS1 MORC3 MOSPD2 MPDZ MRC2 MRM1 MRPL17 MRPL18 MRPL2 MRPL20 MRPL3 MRPL34 MRPL42 MRPS15 MRPS16 MRPS27 MRPS28 MRPS33 MRPS7 MRS2 MRTO4 MSH2 MSH6 MSL1 MSL3 MSMO1 MSRA MSRB2 MT1M MT1X MTCH2 MTG1 MTHFD1 MTHFD2L MTMR1 MTMR11 MTMR14 MTMR3 MTOR MTSS2 MTX2 MUC1 MUS81 MUTYH MVK MX1 MYBBP1A MYBL1 MYBL2 MYBPC3 MYBPH MYCBP2 MYCN MYD88 MYF5 MYG1 MYH14 MYL12A MYL9 MYLK MYO10 MYO15B MYO1C MYO1D MYO1E MYO9A MYOC MYOF MZB1 N4BP2L1 N4BP2L2 N4BP3 NAAA NAB2 NABP1 NALF1 NAPG NARS2 NASP NAXD NCAPG NCAPG2 NCBP2 NCOA4 NCOA6 NCOR2 NDC80 NDRG4 NDUFA1 NDUFB3 NDUFV1 NECTIN2 NECTIN3 NEDD9 NEK1 NEK3 NEK4 NEK9 NEMP1 NET1 NEU1 NEU3 NEUROD2 NEUROD6 NFASC NFAT5 NFATC2IP NFATC3 NFATC4 NFE2L2 NFE2L3 NFIB NFIX NFKB2 NFKBIE NFS1 NFX1 NFYC NHLH1 NHP2 NIN NINL NIP7 NIPA2 NIPSNAP1 NKX3-1 NLE1 NLGN4X NLRP2 NLRP3 NLRX1 NME4 NMI NMT1 NNAT NNT NOC2L NOD2 NOL8 NOP2 NOP53 NOTCH2 NOTCH4 NPAS2 NPC1 NPLOC4 NPR1 NPRL2 NPTN NPTXR NPY NQO1 NR1H2 NR2F2 NR4A1 NR6A1 NRBP1 NRG2 NRIP1 NRP2 NSA2 NTAN1 NTF3 NTM NTSR2 NUAK1 NUBPL NUCKS1 NUDT11 NUDT9 NUMA1 NUP205 NUP37 NUP42 NUP43 NUP54 NUP58 NUP62 NUP88 NUP93 NUPR1 NVL NXF3 NXT2 OAT ODR4 OFD1 OGFRL1 OLIG2 OMG OPA1 OPA3 OR10H3 OR12D2 OR12D3 ORC6 ORMDL2 OSBPL2 OSER1 OSTF1 P2RY10 P4HA1 P4HA2 PABPC4 PACC1 PACS2 PAF1 PAFAH1B1 PAFAH2 PAICS PAK5 PALS1 PAOX PAPOLA PAQR4 PARD6A PARG PARN PARP1 PARP12 PARP2 PARP3 PARP6 PARVA PAX3 PAX8 PBK PCDH1 PCDH12 PCDH7 PCDH9 PCDHA9 PCDHB11 PCDHB6 PCDHGA3 PCDHGC3 PCGF2 PCK2 PCM1 PCNX4 PCSK5 PCSK6 PCYOX1 PCYOX1L PCYT1A PDCD5 PDE10A PDE1B PDE1C PDE5A PDE6B PDE7B PDE8B PDGFA PDGFB PDGFC PDIA4 PDK1 PDK2 PDK4 PDLIM1 PDLIM5 PDS5A PDXDC1 PDXK PDYN PDZD7 PDZK1IP1 PDZRN4 PEBP1 PECR PEPD PER1 PEX1 PEX11A PEX5 PEX5L PEX7 PFDN1 PFKFB1 PGAP4 PGD PGGHG PGK1 PGLYRP4 PGM5 PGRMC1 PGS1 PHACTR4 PHB1 PHGDH PHIP PHKB PHKG2 PHLDA1 PI4KA PIAS1 PIBF1 PIDD1 PIGP PIK3CA PIK3R1 PIK3R3 PIK3R5 PIN1 PIN4 PIP4K2B PIR PLA2G12A PLA2G15 PLAGL1 PLCB3 PLCG1 PLCH2 PLCL1 PLD2 PLEKHA4 PLEKHA6 PLEKHB2 PLEKHJ1 PLEKHO1 PLK3 PLP1 PLPP2 PLPP3 PLS1 PLSCR1 PLSCR4 PLXNA3 PMAIP1 PMEL PMF1 PNKP PNMA1 PNN PNP PNPLA2 PNPLA4 PNPO POFUT2 POGK POLA1 POLD1 POLD2 POLDIP2 POLE POLE2 POLI POLM POLR1F POLR2A POLR3C POLR3G POLR3K POMP POP4 POP5 POPDC3 POR POU6F1 PPARA PPARD PPBP PPCS PPIF PPOX PPP1CA PPP1CC PPP1R12A PPP1R12B PPP1R13B PPP1R15A PPP1R1A PPP1R3A PPP1R7 PPP1R8 PPP2R2A PPP2R3C PPP3CA PPP4C PQBP1 PRAF2 PRC1 PRDM2 PRDM4 PRDX1 PRDX2 PRDX4 PREPL PRKAB2 PRKAG1 PRKAR2B PRKCG PRKCQ PRKCSH PRKRIP1 PRMT1 PRMT5 PRMT7 PRNP PRPF19 PRPF38B PRPF6 PRPH2 PRR14 PRR15L PRR5 PRR7 PRRC1 PRRX1 PRRX2 PRSS16 PRSS23 PRUNE1 PSAT1 PSEN2 PSMA3 PSMA4 PSMB3 PSMB4 PSMB5 PSMB7 PSMB8 PSMC3 PSMC5 PSMD10 PSMD13 PSMF1 PTBP1 PTBP2 PTBP3 PTCH2 PTDSS1 PTGDR PTGS2 PTK2 PTK2B PTK6 PTMA PTP4A2 PTPA PTPN13 PTPN2 PTPN7 PTPN9 PTPRE PTPRF PUM2 PURA PUS7 PVR PXN PYGL QDPR QRICH1 QSER1 QTGAL QTRT2 RAB11A RAB11B RAB11FIP1 RAB11FIP2 RAB17 RAB1B RAB20 RAB21 RAB27A RAB31 RAB36 RAB3GAP1 RAB4A RAB4B RAB7A RABAC1 RAD51 RAD9A RAE1 RALGPS2 RALY RAMP1 RANBP1 RANBP10 RAP1B RAP1GAP RAPGEF2 RAPGEF3 RARG RASL11B RBBP4 RBFOX2 RBKS RBM10 RBM12B RBM15 RBM22 RBM3 RBM6 RBMX2 RBP4 RCBTB2 RCC1L RCN1 RCN2 RECK REEP1 REEP5 REL RELB REM1 RER1 RERE RERGL REV1 REV3L REXO2 RFC2 RFC4 RFK RFNG RFPL2 RFX3 RFXANK RGS2 RGS4 RHBDD3 RHBDF2 RHBDL1 RHCE RHEB RHOA RHOG RIC3 RIC8A RIGI RIMS2 RIN2 RIPK1 RITA1 RMND1 RNASEH1 RNASET2 RNF123 RNF125 RNF13 RNF14 RNF146 RNF187 RNF2 RNF208 RNF216 RNF6 RNF8 RNGTT RNMT RO60 ROBO1 ROR2 RPA1 RPA3 RPA4 RPGRIP1L RPH3AL RPL13A RPL17 RPL23A RPL27 RPL30 RPL31 RPL32 RPL34 RPL35 RPL35A RPL36 RPL36AL RPL37A RPL38 RPL39L RPLP0 RPLP1 RPP38 RPP40 RPRD1A RPS2 RPS27A RPS27L RPS29 RPS6KA1 RPS6KA3 RPS6KA4 RPS8 RPSA RPUSD2 RRAGC RRAGD RRP8 RRS1 RSF1 RSRC2 RSRP1 RTN4 RTRAF RUBCN RUVBL2 S100A11 S100P SAC3D1 SACM1L SACS SAMD4B SAP18 SATB1 SAXO6 SAYSD1 SBNO1 SC5D SCAMP5 SCCPDH SCEL SCMH1 SCN2B SCN4A SCN8A SCP2 SCPEP1 SCRG1 SCYL2 SCYL3 SDCBP SDHB SEC11A SEC13 SEC14L1 SEC23IP SEC61G SEH1L SEL1L SEMA4F SEPHS1 SERF2 SERPINB5 SERPING1 SESN1 SET SETD6 SETDB1 SETX SF3A1 SF3B3 SFPQ SFRP4 SFXN3 SGCB SGCG SGPP1 SH2B2 SH3BGR SH3GL1 SH3GL2 SH3GLB1 SH3GLB2 SHC1 SHCBP1 SHLD2 SHQ1 SHROOM2 SIDT1 SIGIRR SIGLEC9 SIGMAR1 SIL1 SIM1 SKA1 SKIC2 SKIC8 SKP1 SLC10A3 SLC12A8 SLC13A3 SLC14A1 SLC15A1 SLC16A2 SLC19A2 SLC1A1 SLC1A5 SLC24A3 SLC25A15 SLC25A16 SLC25A22 SLC25A24 SLC25A32 SLC25A46 SLC26A2 SLC27A3 SLC27A6 SLC28A3 SLC2A10 SLC2A11 SLC31A2 SLC33A1 SLC35A1 SLC35B1 SLC35D2 SLC36A1 SLC37A1 SLC37A4 SLC38A10 SLC38A7 SLC3A2 SLC44A4 SLC49A3 SLC4A2 SLC66A2 SLC6A13 SLC6A8 SLC6A9 SLC7A1 SLC7A11 SLC7A4 SLC8A1 SLC8A2 SLC8B1 SLC9A7 SLF2 SLIRP SLIT3 SLITRK2 SLITRK3 SLK SLPI SMAD2 SMAD3 SMAD7 SMARCC1 SMARCD1 SMARCD2 SMARCE1 SMG6 SMIM7 SMNDC1 SMPD2 SNAI2 SNAP25 SNAP29 SNAP91 SNAPC1 SNCB SNCG SNF8 SNIP1 SNRK SNRNP70 SNRPA SNRPB2 SNRPD1 SNRPE SNRPF SNW1 SNX11 SNX13 SNX17 SNX27 SOCS2 SORBS3 SORD SOS1 SOX17 SOX18 SOX2 SOX3 SOX4 SP140L SP4 SPAG4 SPAG9 SPATA2 SPATA6 SPATA7 SPC25 SPCS1 SPDL1 SPG11 SPG21 SPTBN1 SPTLC1 SPTLC2 SPTSSA SREK1IP1 SRP9 SRPRB SRPX SRSF3 SSB SSBP2 SSBP3 SSH1 SSR3 SST ST3GAL1 ST3GAL5 ST6GAL1 ST7 ST8SIA3 STAC STAG2 STAM STAP2 STARD8 STAT6 STC1 STEEP1 STK10 STK4 STN1 STRN4 STX12 STX4 STXBP1 STXBP3 STXBP5L STYK1 SUCLG1 SULF1 SULT1A1 SUMO1 SUPT16H SUPT7L SUSD6 SUV39H1 SWAP70 SYK SYN1 SYNCRIP SYNDIG1 SYNGR1 SYNGR2 SYNGR3 SYNPO SYT5 TACC2 TACC3 TACO1 TADA3 TAF1A TAF1C TAF4B TAF5L TAF6L TANK TAP1 TAP2 TAPBPL TARDBP TASL TBC1D15 TBC1D5 TBC1D9 TBC1D9B TBCCD1 TBKBP1 TBPL1 TBX2 TBX21 TBX6 TBXA2R TCERG1 TCF21 TCF7L2 TCN1 TCP11L1 TCTN1 TDP1 TEAD4 TEDC2 TEK TEKT2 TERF2IP TERT TESK1 TF TFAM TFB2M TFEB TFEC TFPI2 TGDS TGFB3 TGFBR2 THAP7 THBS2 THBS3 THEMIS2 TIAM1 TICAM1 TIMELESS TIMM13 TIMM8A TIMP2 TIMP4 TINF2 TIPARP TIPIN TJAP1 TJP2 TLE3 TLE5 TLN2 TLR7 TM2D3 TMCC2 TMCO1 TMED1 TMED10 TMED2 TMEM109 TMEM11 TMEM121 TMEM147 TMEM160 TMEM185B TMEM208 TMEM259 TMEM268 TMEM35A TMEM39A TMEM39B TMEM40 TMEM43 TMEM50A TMEM59 TMEM74B TMEM80 TMLHE TMPO TMPRSS4 TNFAIP6 TNFRSF14 TNFRSF25 TNFSF15 TNIK TNIP2 TNKS TNN TNNI3K TOB1 TOLLIP TOMM22 TOP2A TOR3A TOX4 TP53 TP53I3 TP63 TP73 TPP2 TPPP3 TPRKB TPSAB1 TPT1 TRA2A TRA2B TRABD TRADD TRAF3 TRAF3IP3 TRAM1 TRANK1 TRAPPC12 TRAPPC13 TRAPPC3 TRAPPC4 TRAPPC9 TREM1 TREM2 TRHDE TRIB1 TRIM13 TRIM2 TRIM22 TRIM23 TRIM24 TRIM26 TRIM27 TRIM28 TRIM32 TRIM36 TRIM5 TRIM62 TRIP12 TRMT1 TRNAU1AP TRO TRPM1 TRPM2 TSC2 TSC22D2 TSKS TSKU TSLIG2 TSLIG3A TSNAXIP1 TSPAN2 TSPAN3 TSPAN6 TSPAN8 TSPO TSPYL2 TSPYL5 TSR1 TST TTC17 TTC19 TTC38 TTC39A TTF2 TTK TUBB3 TUBB4A TUBB4B TUBG1 TUSC2 TUSC3 TXN2 TXNIP TXNL4A TYRP1 UAP1 UBA2 UBA3 UBA52 UBE2A UBE2C UBE2D2 UBE2E1 UBE2J1 UBE2K UBE2L3 UBE2M UBE2Q1 UBE2S UBE2V2 UBE2W UBE3B UBE3C UBOX5 UBP1 UBXN6 UCHL3 UCHL5 UCK2 UCN UCP2 UEVLD ULK2 UNC119B UNC13A UNC13B UNG UNKL UPF3A UPK1A UPP1 UQCRB UQCRC1 USB1 USP1 USP21 USP48 USP6NL USP7 USPL1 UTP25 UTP3 UVRAG VAMP3 VAPB VAV3 VCP VCPKMT VEGFB VEGFD VGLL4 VIPR1 VOPP1 VPS13B VPS37C VPS8 VRK1 VSNL1 VWA5A WAPL WARS2 WASF3 WASHC3 WDR1 WDR12 WDR13 WDR26 WDR4 WDR43 WDR45 WDR55 WDR59 WDR6 WDR7 WDR77 WDR91 WDTC1 WEE1 WFS1 WHR1 WIPF2 WNT4 WNT7A WRAP73 WTAP WWC1 WWTR1 XAB2 XAF1 XBP1 XDH XPO1 XRCC1 XRCC5 XYLT2 YARS2 YEATS4 YIF1A YIPF3 YIPF4 YIPF6 YME1L1 YPEL1 YPEL5 YRDC YWHAB YY1AP1 ZBED8 ZBTB10 ZBTB3 ZBTB38 ZBTB48 ZC2HC1A ZC2HC1C ZC3H15 ZC3H3 ZC3H4 ZCCHC2 ZEB2 ZER1 ZFHX2 ZFHX3 ZFP36 ZFP36L1 ZFP37 ZKSCAN3 ZMIZ1 ZMIZ2 ZMPSTE24 ZMYM2 ZMYND10 ZNF10 ZNF106 ZNF107 ZNF112 ZNF132 ZNF154 ZNF174 ZNF175 ZNF180 ZNF184 ZNF202 ZNF215 ZNF222 ZNF224 ZNF227 ZNF234 ZNF235 ZNF239 ZNF264 ZNF277 ZNF292 ZNF304 ZNF33B ZNF343 ZNF350 ZNF354A ZNF365 ZNF394 ZNF440 ZNF442 ZNF451 ZNF460 ZNF506 ZNF544 ZNF571 ZNF576 ZNF586 ZNF589 ZNF646 ZNF654 ZNF668 ZNF669 ZNF672 ZNF711 ZNF74 ZNF764 ZNF79 ZNF804A ZNF862 ZNHIT3 ZNHIT6 ZSCAN18 ZSCAN31 ZSCAN32 ZWINT
